Paper: PMC535340
Gene lists read by software from the paper's tables and supplementary files (Rummagene). Names were converted to human gene symbols, whatever the organism studied; row order is not kept.

Column: 1471-2164-5-83.nxml--Genes
Caption: consisted of 349 fully sequenced and annotated cDNAs as described in the Supplemental Table **1**  Summary of primer sequences, annealing temperatures and size of amplicons. Derivation of primer sequences: H and B denote human and bovine respectively. The nucleotide positions of the primer sequences are in parenthesis. Nucleotides highlighted in bold denote differences in the orthologous gene sequencesCDC27CDC6PCNASLC11A3VDAC2CALNEXINβ-ACTIN
Genes (5): CDC6, SLC40A1, CDC27, VDAC2, PCNA

Column: 1471-2164-5-83-S1.xls-RESULTS-new-Gene; 1471-2164-5-83-S1.xls-RESULTS-new-Gene_1
Caption: for a graphical illustration. A list of all the intensity values is given (see **Additional file 1**)  Additional File 1Summary of the expression data and the corresponding gene annotations. The terms used under each column are explained viz;IMAGE ID: Gene specific identifier assigned by the IMAGE consortiumGene: HUGO gene nameChromosome: Chromosomal location of geneDescription: Gene descriptionMolecular Function: Assigned function by the Gene Ontology ConsortiumBG-tag-bovine: Signal detection probability in the bovine samplesBG-tag-human: Signal detection probability in the human samplesCV-bovine: Co-efficient of variation between replicate signal intensitiesCV-human: Co-efficient of variation between replicate signal intensitiesMean-bovine: Mean signal across all hybridisation experiments using bovine RNAlog-Mean-bovine: Logarithm (base 2) of the mean valueMean-human: Mean signal across all hybridisation experiments using human RNAlog-Mean-human: Logarithm (base 2) of the mean valueRatio(bovine vs human): Ratio of the mean valueslog2(Ratio): Log-ratio (base 2) of the mean valuesP-value-Student's-t-test: P-value of Student's t-test using the replicate experimentsP-value-Welch-test: P-value of the Welch test using the replicate experimentsP-value-Wilcoxon-test: P-value of Wilcoxon's test using the replicate experimentsMatch: A BLAST hit with E-value < 1.0e-15 was found (1) or not (0)Homology: Classification of sequence homology between human gene sequence and bovine ESTs. "ortholog" = best match in both directions, "paralog" = bovine EST has its best match with another human sequence.TIGR-BTGI0-51503- Matches: Best results of the BLAST matches using the Ensembl- annotated gene sequence with the TIGR- databaseIdentity: %-identity of best matchOverlap: Overlap in base pairs  Click here for file
Genes (240): FBN1, PFKFB4, MMS19, ANXA9, PAIP2, TSPAN3, SLC7A9, ZNF346, ACP5, CDC6, ITGA5, CDC25A, CS, DSG1, SPTA1, C1QB, CTDSPL, IL22RA1, PLIN1, HTR3A, METTL13, IFNAR2, FCN1, TAF11, OSBPL2, CD48, PPP2R2A, SLC25A11, COX17, ZNF76, FANCA, UBA2, CTH, SLC40A1, ZNF589, SPP2, INSL4, SMARCE1, GON7, WNK4, GALE, NINJ1, RB1CC1, SLC7A6, ARHGEF7, KHSRP, ST3GAL5, MGMT, RAB34, IDI2, MKI67, GCKR, SUPT16H, UBXN11, ELF4, VCP, RNF4, AP3B1, CASP9, HSD17B2, ELP5, ALDOC, SLC2A4RG, NAALADL1, RCL1, CSE1L, MRPS26, SV2A, F11R, ARRB2, A1CF, DDB2, GRN, BCL2L13, ABCG8, RAPGEF5, MVK, GCGR, NDUFB2, POLG, NDUFA7, ATP6V1F, ATF5, COG4, ERBB3, IPO13, HTATIP2, CCT2, SRGAP1, LAP3, CCNT1, ABCC5, LANCL2, MEAK7, MBTPS1, SAP30BP, CGRRF1, RHEB, H1-2, SLC2A2, RLIM, DLD, HIPK2, PSMB9, FOXO3, SMTN, CAV2, SH3BP4, GAS2, ARHGAP10, VDAC2, POLR3C, MCM6, ANXA5, AIG1, EDN1, STAT5B, FXYD2, HMGCS2, NDUFS2, SLC12A7, SMARCB1, CSTB, CCL3, ERCC2, SART1, ERCC1, CD74, PATZ1, WDFY2, RELB, EMP2, ACYP1, ORC1, MFAP1, ADGRE1, PEG3, FECH, AAAS, S100A12, G6PC1, DAZAP2, DLAT, NDUFS8, AFF4, GBE1, HFE, EIF3M, ARL1, MRPL15, PARL, NDUFB5, DHX33, LAD1, CNIH1, SLC2A3, GPC3, STAT6, AGTR1, ARHGEF9, ATF2, ZC3H7A, GPALPP1, RAB3IL1, NOD1, KPNA2, ADRB2, FST, ECD, NOP16, SEMA4G, CNN2, ITFG1, EFEMP1, SET, KAT2A, SURF4, SEC31B, ELOVL6, NDST3, ALDH4A1, GRAMD1A, ZBTB43, TCERG1, ATP6V0E1, VRK2, EIF3A, AHSG, ACY1, HDAC8, TFR2, CARM1, TPD52L2, PLEK, GLYAT, MTRR, PCDH1, DNM1L, MYO5B, SLC4A1, CLDN4, DERL2, CA14, MPO, SKAP1, LEAP2, LAMTOR5, ABCE1, KLF3, GNG2, C4BPA, HAO1, PARVB, SELP, ART4, FGL1, CDC27, IFRD1, HMGB3, ACO1, PCNA, ZNF200, YIPF1, IER5, GPR65, PLA1A, CANX, PSMB3, CD5L, HAVCR2, CAT, POP5, TNFSF13B, MASP1, HP1BP3, LBP, NKTR, TSPAN6, ST3GAL1, MED4
